Gene lists read by software from the paper's tables and supplementary files (Rummagene). Names were converted to human gene symbols, whatever the organism studied; row order is not kept.

Genes (21): ADAR, CBL, EDNRB, HPS1, KIT, KITLG, KRAS, LYST, MITF, MYO5A, NF1, OCA2, PAX3, PRKAR1A, PTPN11, SLC45A2, SOX10, SPRED1, STK11, TYR, TYRP1
Column: v1.xml-Table_1-Gene

Paper: PMC3694277
